Paper: PMC6735353
Gene lists read by software from the paper's tables and supplementary files (Rummagene). Names were converted to human gene symbols, whatever the organism studied; row order is not kept.

Column: IRNF_41_1641413.nxml--Gene
Caption: software using the Ct value. The forward and reverse primers sequences are listed in **Table 2**  Real-time PCR primer sequencesβ-ActinSel 15DIO2SELENOTSELENOKSELENOMSELENONSELENOS
Genes (6): DIO2, SELENOK, SELENOM, SELENON, SELENOS, SELENOT
